Paper: PMC6832127
Source: Rummagene, which extracts columns of genes from supplementary tables. Genes are given as human symbols even where the study used another organism, and not in the table's order.

Column: jcm-08-01702.nxml--CAR_Target
Caption: in the field of CAR-NK cells, further research, as well as pilot clinical trials (**Table 1**)  Active clinical CAR NK cell trials with a known status (source: ClinicalTrails.gov)NKG2D-LigandCD19-IL15CD22CD19PSMACD19/CD22MesothelinBCMAROBO1HER-2
Genes (6): CD19, CD22, ERBB2, FOLH1, ROBO1, TNFRSF17
